Paper: PMC4774106
Gene lists read by software from the paper's tables and supplementary files (Rummagene). Names were converted to human gene symbols, whatever the organism studied; row order is not kept.

Column: 12864_2016_2475_MOESM10_ESM.xlsx-Sheet2-Additional_file_10_Candidate_gene_list_for_Functional_Enrichment_Analysis
Genes (244): TRAF3, CYP4F22, ADAMTSL4, ZRANB1, PAK5, TNFAIP8, MCM3AP, NSUN6, ARNT, UGCG, AGAP1, PRKAG2, LRTM2, TMPRSS13, PFDN4, ADORA3, RDH14, STK32B, PGCKA1, GIPC1, TMEM39A, SYT4, SOX11, IRF8, TARS2, CDC42EP1, NDUFB5, PFKFB3, COL4A1, CARD10, TMPRSS5, C8A, TRIB1, ANKK1, DRD2, MCL1, HMGCLL1, CTNND2, AMN, PTK2B, TXNDC5, HTR1A, ACTR3B, C21orf58, LDLR, STARD3NL, IL5RA, PRKAA2, NOS1AP, CTSS, SLC7A5, TPM1, SCN7A, IL10RA, SRCIN1, GFRAL, SLIT2, UBE2E1, C1orf174, AACS, EPDR1, MSI1, RNASE2, XIRP2, DNAJB1, PLCB4, FZD10, SMARCA4, ARHGAP31, CCND2, CNOT11, TRIM35, USP13, LAMA1, ARL2, NSMCE2, SAMD12, B3GAT1, MUC6, RFX3, PPFIBP2, GABRB2, DNMT3L, CCT6B, FAS, TBC1D19, ITGA11, FYB2, SNX15, TRA, CYP7A1, ZNF460, PIWIL1, SDC3, SPC24, LAMP5, AGBL1, ZNF664, KCNN2, TEX26, EN1, CYB5R2, CHRM3, MGAT5B, PYGO1, NEBL, LCORL, CACNA2D4, MYOM2, LGALS12, CSRP3, CNTN4, DNAAF5, MRGPRX2, IFT88, TMEM132E, HORMAD1, ZNF114, SPATA46, HAO2, REX1BD, CARD8, SPTBN1, UBA52, BMP6, TBX3, B4GALT4, KCNS3, VAV2, TLN2, SDCBP, OR6S1, CYLD, GNAO1, LHFPL3, LSS, KLF6, PITRM1, ZNF563, PRPF3, MCPH1, FTCD, ACTA2, OLFML1, CTSK, SUSD1, PLAAT2, RFLNA, ADGRL3, PEX5L, LRRC30, CES5A, ANGPT2, SARDH, TIGAR, NEUROD6, TBC1D8, THOC1, ATP10B, PTPN12, ARHGAP23, TINAGL1, ADCY1, BRICD5, PXDC1, RBFOX1, INSC, C1orf162, HSD17B4, HCRTR1, PTTG1, CHID1, GOLPH3L, YBEY, CYTL1, DTNA, SKIDA1, RBMS3, NWD2, DOK5, SLC1A3, TRIM36, ENSA, PAEP, CA5A, RCOR1, SULF2, GBX2, MRPS21, WIPI2, LRRTM1, ICOSLG, CTNNA2, POU3F1, ADIPOR2, SLC39A12, COL4A2, TMEM132B, FHIT, EXT1, NALCN, ZNF44, DNAAF4, MARCO, GJB6, NOD2, ITGBL1, CSMD1, ANKRD9, ZNF805, FAM50B, CD180, EPHA4, AP2A2, COLEC12, COX6A1, PLAAT5, CDC42BPB, ANK3, C1QL2, RANBP3L, HSPH1, CETN1, ORC5, ADAMTS16, NCOR2, STIM2, GALNTL5, MAPRE2, IL33R, STMN4, ITPRID1, MEDAG, NMU, ATP12A, FBXO15, WT1, CACNB2, WASHC5, ZDHHC13, PRKAR1B, UBE2E2, MACROD2, CALCB

Column: 12864_2016_2475_MOESM10_ESM.xlsx-Sheet2-Unnamed_1
Genes (237): SDCBP, CTNND2, TMPRSS5, BMP6, C21orf58, CTNNA2, CHID1, PLAAT5, PRKAG2, INSC, TARS2, GNAO1, TINAGL1, CYB5R2, LOX, NDUFB5, PTPN12, LAMA1, ADAMTSL4, CSMD1, CTSS, RPL23A, NT5C1B, SLC39A12, EXT1, IFT88, NALCN, KDM3B, SPTBN1, SPC24, TRIM36, TMEM132E, HAO2, CYTL1, ATF1, GIPC1, FYB2, PRPF3, LCORL, OR6S1, COL4A1, PRKAR1B, CYP3A4, LDLR, SLC7A5, ICOSLG, SLC1A3, MCL1, PAEP, CYP4F22, GOLPH3L, FTCD, FAS, TRAF3, CACNA2D4, PRKAA2, RBMS3, AMN, TMEM39A, EPHA4, CXCR4, IL5RA, CCT6B, ENSA, ZNF44, LRRC30, DTNA, GJB6, CES5A, C8A, TRIM35, USP13, NWD2, ZNF460, NOS1AP, STARD3NL, MSI1, LSS, BLOC1S5, KCNS3, FHIT, NEUROD6, STK32B, TMEM132B, ZNF664, PLCB4, B4GALT4, SNX15, UGCG, UBE2E2, CARD10, ANKK1, LIFR, SCN7A, NUDT1, LGALS12, EPHB3, SLIT2, COLEC12, FBXO15, C1orf162, ATP12A, DNAJB1, ARNT, PYGO1, CASQ2, PEX5L, ADGRL3, SULF2, ITPRID1, MGAT5B, LHFPL3, CCND2, WT1, ARHGAP31, TMPRSS13, LRRTM1, GALNTL5, SPATA46, MUC6, KCNN2, B3GAT1, NSMCE2, C1orf174, CNOT11, ADCY1, THOC1, IL33R, ABCC8, RANBP3L, SKIDA1, ITGA11, POU3F1, LAMP5, ATP10B, WASHC5, NEBL, MAPRE2, HMG20A, TRIB1, UBE2E1, PTTG1, PPFIBP2, ADIPOR2, TPM1, ARL2, ACTR3B, DNAAF5, CNTN4, C1QL2, SNAPC2, OLFML1, MCPH1, STIM2, TLN2, REX1BD, CD180, ENO1, TBX3, EPDR1, ANK3, TIGAR, CIART, ADAMTS16, NMU, STMN4, FZD10, ANKRD9, CDC42BPB, AP2A2, PIWIL1, ZRANB1, MRGPRX2, PITRM1, YBEY, DNMT3L, PFDN4, SAMD12, CA5A, MACROD2, SUSD1, TBC1D19, PTK2B, BRICD5, XIRP2, NOD2, CCNC, KLF6, ZNF563, PFKFB3, PTPRH, TNFAIP8, ZDHHC13, ANGPT2, ZNF114, EN1, MEDAG, PGCKA1, CYLD, PLAAT2, PXDC1, TBC1D8, DRD2, SGCE, HORMAD1, ZNF805, BTG2, SARDH, IL10RA, AACS, RFX3, TEX26, MARCO, WIPI2, COL4A2, HSD17B4, PREP, FAM50B, MYOM2, TMIGD3, LRTM2, PAK5, DOK5, RBFOX1, AGAP1, RCOR1, CARD8, ISCA1, MAP3K8, HMGCLL1, DTYMK, MCM3AP, RNASE2, VAV2, CALCB, GFRAL, CETN1
